Paper: PMC10333210
Source: Rummagene, which extracts columns of genes from supplementary tables. Genes are given as human symbols even where the study used another organism, and not in the table's order.

Column: 43856_2023_311_MOESM2_ESM.pdf-1-Unnamed_0
Caption: the phase II I-SPY2 clinical trial24,25 were obtained from the Gene Expression Omnibus (GEO; GSE**1**)  Supplementary Information
Genes (35): PRSS1, GZMB, RPA4, RBBP8, PHLDB1, FGD3, BLTP2, GBP1, ITGA2, MED9, RABEP1, CXCL9, LDB2, RTN3, TRIM37, SCN4B, ZNG1E, GBP4, KLHDC7B, BATF2, NLRC5, GUCY1A2, ADAMTS12, TMEM92, CXCL13, PTPN2, IGDCC4, MGLL, RPA1, SALL1, CDH6, COL5A3, SPMAP2, ITGB3, CD8A

Column: 43856_2023_311_MOESM4_ESM.xlsx-Hoja1-Supplementary_Data_1_Differentially_expressed_genes_in_ICI-treated_non-breast_cancer_tumors_used_as_input_for_TNBC-ICI_classifier_construction
Caption: patients was computed in nine cohorts of non-BC chemotherapy plus ICI-treated patients (Supplementary Table **1**)  Supplementary Data 1
Genes (470): GBP5, SERINC4, RPA4, CUL9, CRTC2, DRAM1, SORCS2, OAF, RARRES1, KCTD20, IRF4, OOEP, IP6K3, CLRN3, DCBLD2, LILRB4, COL4A2, FCGR3A, PHLDB1, FCGR1A, POU2F1, CCDC87, ZNF346, TRNP1, STAT5A, AATF, NUP98, TNFSF13B, KLHL3, SESN3, QPCTL, TMEM45A, UBE2L6, NRIP2, MLLT6, DGKE, SLAMF1, RUNDC1, SLAMF7, CLDN18, SLC34A2, FGD3, DSG4, TSSK4, TBC1D5, RNF125, PEG3, SRF, CLMN, NFKBIE, CNTROB, DNAJC6, KRT40, ZNF101, HBS1L, DLC1, S100Z, TCF19, RMC1, SMC3, RAB30, RTN3, GPR84, XPC, AOC2, MECP2, TNFRSF8, CAGE1, OR5J2, SUPT6H, FYTTD1, ZNF774, ZBTB12, ZBTB18, EPSTI1, SECISBP2, FER1L5, ZNFX1, PLCG1, RAB7B, KCNJ16, GTF2H5, GRB2, ZBED2, GRB10, ORAI3, IL21R, DENND5B, FMR1NB, ARSL, SF3B2, KLHDC7B, IGDCC4, BTN3A1, KCNK10, FLOT2, DDX42, THRAP3, PABIR3, BLTP2, HP1BP3, UGT1A1, OTUD7B, APOL6, EPS8L3, CAPRIN2, TRPC6, CTSD, HSH2D, UGT2B7, UVRAG, TCP11L1, CDK15, C6orf89, CA1, MGAT4A, GIT1, MRGPRE, ZNF608, SEC14L2, COX4I1, SP140, CD74, IER5L, FASLG, RBBP8, CTLA4, TIGIT, MTMR4, PRMT8, LYRM9, KCTD15, SALL1, TRIM69, PELO, TSSK3, PROK1, NKD1, B3GNT6, TMEM106A, CIITA, IL12RB2, PSMB9, KPNB1, C15orf40, CNTNAP2, IL18BP, BHMT2, FKBPL, HEY2, DERL3, PDIK1L, METTL23, ADAM29, S100A3, SLC2A6, RIBC1, PRSS1, RPRML, CRLF1, KCNJ10, AK2, IFI44L, ENPP4, EMID1, DNAJC22, CNPY3, UPF2, WNK4, OTUD5, RASGEF1A, TRIM22, PAPOLG, PLA2G2D, LATS1, NFKBID, NGRN, XAF1, NLK, N4BP2L1, CCDC54, EVC, RABGAP1L, NUP188, SEC61A2, NUB1, MED9, KRTCAP3, IFNG, ICAM1, KIAA1328, BRMS1, FGFR4, GABRD, ATG2A, C6orf62, DAXX, NPHS2, TYW3, COL27A1, ARMH3, HMCES, FXYD7, TIE1, RNF220, SIGLEC16, OPCML, PELI3, UPK1A, LEFTY1, RNF144B, APOL3, DUSP3, HPGDS, TMEM91, LAX1, ABO, CDH6, VAMP2, RHBDF1, ATAD5, FBLIM1, SCN4B, CXCL6, LKAAEAR1, PLD3, HEYL, STK39, ITSN2, CXCL10, PATL2, GLDC, SLC2A10, PI3, RGR, RNF19B, PSMB8, SAMD14, KLK1, CDK2, CHL1, CXCL9, RFX5, HSD17B8, HEATR6, DCAF11, GKAP1, GK, BRPF3, SOCS7, GOLGA8A, FTH1, PACSIN1, CEP41, TRIM26, ZNF334, POGZ, POU2F2, WDR7, ZNF418, IRF1, COL4A1, ADAMDEC1, HIVEP2, KBTBD4, TRIM34, MAN2A2, POLDIP2, KRT79, C18orf21, LEMD2, TRPA1, UTP18, CMTR1, ETV7, VRK2, SLC5A11, ABCA7, STC2, TNFSF9, BATF2, NLRC5, EFNB1, ZBTB32, SDR16C5, MAPK4, NFE2L1, ITGB3, LDB2, KCNK17, P4HA2, KBTBD11, LCE2C, ANKRD13C, SBK1, TNR, EHD1, PGF, LAP3, TRIM37, SUZ12, MPG, CHAMP1, YY1AP1, OLR1, ESCO1, GALNT14, GPR25, CTSH, MICB, PPP2R5B, ITGA2, SEC61G, DTNBP1, GBP4, DYNLL2, RELA, CD8A, TRAF3, PRSS38, RAD51AP2, RABEP1, TAP1, STAT2, CXCL11, ADPRH, DRC11, SPMAP2, ATP6V0A1, ITGB6, BTN2A2, DPP4, GBP2, TMED8, MMGT1, SERAC1, WFIKKN1, TPST1, CCL5, MYCL, ZNF24, STAT1, KPNA5, PROCA1, BTN2A1, TRPV4, GBP3, TOX, MAP3K14, FBXO6, SNAPC5, CKMT1A, NCOA3, EIF1AD, HAPLN3, TF, ZNG1E, HMGN4, NECAP2, NEU1, AKAP5, PHRF1, DDI1, WNT10B, MGLL, BAZ2B, F10, ERI1, CEP350, CPN2, CFI, ARV1, SMNDC1, PARP14, PDCD1LG2, JARID2, HKDC1, P3H2, RPA1, GABRR1, SMC5, PGAM4, LAG3, GZMB, WFDC5, CAMTA2, ORMDL3, IFI35, TBC1D15, TMEM92, SECTM1, RAB39A, TSPAN9, TUBA3D, TAPBP, ANKRD40, ZYG11A, ALPK1, MT1A, CRYBA1, ANO1, PTPN2, ROR2, TREX1, ANKRD7, RUBCN, ACY1, GUCY1A2, CERS1, PEA15, CHD9, NRBP2, HESX1, BCAR3, ZSCAN16, TAP2, MESP2, ADAMTS12, RXRB, MAP3K3, RSPO3, NHERF2, BLTP3A, CXCL13, CALCOCO2, SIX6, BMF, SLC2A5, IL1RAPL2, ENPEP, OR5P3, PIP4P1, MAPT, VMA12, TEX14, LAMC3, PDCD1, TRO, CAPN8, MANEAL, DOK4, PLAAT3, REG1A, GBP1, VAT1L, LGALS7B, GPS1, NFKB2, VSIG1, GAB4, BCAS4, NBEA, DHX16, MRPL49, AGR3, COL5A3, ZFYVE26, EZH1, PHF1, PDGFRB, ABTB3, GALNT5, CCL3, PHF6, ATP6V0E2, PCDH18, C5orf58, OR1J1, NKAIN4, AIMP1
